Source: Rummagene, which extracts columns of genes from supplementary tables. Genes are given as human symbols even where the study used another organism, and not in the table's order.

Genes (13): AR C3 C5 C7 CEBPD CREM ERG ESR1 NFIC PGR PPARA SMAD3 STAT1
Column: IJG2015-197603.nxml--Cluster
Caption: TFs (ESR1, ERG, and FLI1) were selectively enriched in cluster 1 (as shown in **Table 2**)  The TFs and target genes in different clustersC1ERGESR1NFICPGRCEBPDARCREMC3PPARAC5C7STAT1SMAD3

Paper: PMC4573622
